Paper: PMC8287881
Gene lists read by software from the paper's tables and supplementary files (Rummagene). Names were converted to human gene symbols, whatever the organism studied; row order is not kept.

Column: fgene-12-690349.nxml--Gene
Caption: P values lower than the threshold were considered to increase the risk of COVID-19 (**Table 1**)  Nine Causal SNPs and eleven pathogenic genes of COVID-19UQCRHPPA2PAPSS1ABOAP006621.5CMB9-55F22.1AP006621.6PANO1CTD-2027I19.2LINC01273ARSA
Genes (6): PANO1, PAPSS1, PPA2, ARSA, ABO, UQCRH
